Source: Rummagene, which extracts columns of genes from supplementary tables. Genes are given as human symbols even where the study used another organism, and not in the table's order.

Genes (77): OCLN, COL10A1, PMP22, LOXL2, ADAM12, ATP8B1, INHBA, PRSS8, MSRB3, MARVELD2, CNRIP1, AP1G1, GALNT3, CMTM3, CDH1, FSTL1, SPARC, CNOT1, CDS1, CALD1, PCOLCE, FAP, COL6A2, CTNND1, SULF1, COL1A2, FN1, AXL, COL3A1, ADAMTS12, LRRC15, THBS2, GYPC, MARVELD3, MYO5B, MAP7, AEBP1, COL6A1, COL1A1, COL8A1, VCAN, COL5A1, VIM, POSTN, ADAMTS2, ITGA11, ADGRG1, NID2, ANGPTL2, CLDN4, DYNC1LI2, COL5A2, CDH2, MMP2, NAP1L3, ESRP1, CGN, SPINT1, GRHL2, SPOCK1, BNC2, DACT1, ESRP2, HOOK1, ANTXR1, IRF6, EMP3, COL6A3, FBN1, F11R, SYT11, OLFML2B, GPC6, ZEB2, ERBB3, PDGFRB, HTRA1
Column: CTM2-13-e1189-s012.xlsx-S3_EMT_markers-Gene_Symbol
Caption: from the breast (GSE29270), colon (GSE46824), lung (GSE22862) and pancreas (GSE21440) were obtained (Table **S1**)  Supporting Information  Click here for additional data file

Genes (74): IFNG, IDO1, TNFRSF18, ICOS, CD40LG, PDCD1LG2, KIR2DL1, HLA-DRA, TGFB1, HLA-DQA1, SLAMF7, CXCL9, CXCL10, IL13, TNFRSF9, IL10, MICA, HLA-DPA1, BTLA, VTCN1, ADORA2A, VEGFA, HAVCR2, TLR4, CX3CL1, ITGB2, TNFSF4, PDCD1, CD27, HMGB1, ARG1, CCL5, TNF, VEGFB, IL1B, IL4, ENTPD1, ICAM1, MICB, HLA-A, CD40, IL2, CD276, ICOSLG, TNFSF9, TNFRSF14, CD80, TIGIT, HLA-DQB2, TNFRSF4, HLA-DQA2, IL1A, IFNA1, IFNA2, IL2RA, LAG3, KIR2DL3, GZMA, PRF1, BTN3A1, EDNRB, BTN3A2, CD28, SELP, HLA-DRB1, CD274, HLA-DRB5, CTLA4, HLA-DPB1, HLA-C, HLA-B, HLA-DQB1, CD70, IL12A
Column: CTM2-13-e1189-s012.xlsx-S4_Immune-related_markers-Gene_Symbol; CTM2-13-e1189-s012.xlsx-S4_Immune-related_markers-Ensembl_ID
Caption: from the breast (GSE29270), colon (GSE46824), lung (GSE22862) and pancreas (GSE21440) were obtained (Table **S1**)  Supporting Information  Click here for additional data file

Genes (27): COL6A1, THBS2, THBS1, LAMC1, WNT5A, COL4A2, COL6A3, ANGPT2, FN1, MPZL1, GDF15, LAMB1, NAMPT, COL1A1, ESAM, COL1A2, PTN, LAMB2, MDK, CD99, ADM, COL4A1, APP, COL6A2, LAMA4, JAG1, ANGPTL2
Column: CTM2-13-e1189-s015.xlsx-BLCA-Ligand
Caption: Supporting Information  Click here for additional data file

Genes (15): MCAM, INSR, NUCLEOLIN, TGFBR2, CD74, ESAM, SDC4, FZD4, CD99, SDC1, NOTCH1, CALCRL, TEK, NOTCH4, MPZL1
Column: CTM2-13-e1189-s015.xlsx-BLCA-Receptor
Caption: Supporting Information  Click here for additional data file

Genes (9): PTN, THBS1, CALCR, APP, CD99, FN1, ESAM, NAMPT, MPZ
Column: CTM2-13-e1189-s015.xlsx-BLCA-Pathway_name
Caption: Supporting Information  Click here for additional data file

Genes (19): ANXA1, LAMB1, COL6A1, APP, COL1A2, CXCL12, HLA-A, LAMA2, HLA-C, HLA-B, HLA-E, COL6A3, COL6A2, C3, COL1A1, COL4A2, LAMC1, FN1, THBS2
Column: CTM2-13-e1189-s015.xlsx-BRCA-Ligand
Caption: Supporting Information  Click here for additional data file

Genes (9): CD74, CD44, FPR1, CXCR4, C3AR1, SDC4, CD8A, CD36, CD47
Column: CTM2-13-e1189-s015.xlsx-BRCA-Receptor
Caption: Supporting Information  Click here for additional data file

Genes (29): LAMA4, THBS2, COL4A2, CD46, THY1, APP, COL6A3, ESAM, COL6A2, GAS6, CCL21, COL4A1, JAG1, CD99, LAMB2, CCL2, FN1, ANGPT2, MIF, COL1A2, THBS1, COL6A1, ANXA1, CXCL12, COL1A1, MDK, LAMC1, PROS1, PGF
Column: CTM2-13-e1189-s015.xlsx-CHOL-Ligand
Caption: Supporting Information  Click here for additional data file

Genes (18): LRP1, FLT1, ESAM, NUCLEOLIN, CD47, SDC4, ACKR1, CD44, CD99, AXL, CXCR4, CCR7, NOTCH4, PILRA, CD74, SDC1, JAG1, FPR1
Column: CTM2-13-e1189-s015.xlsx-CHOL-Receptor
Caption: Supporting Information  Click here for additional data file

Genes (11): APP, PROS1, CD99, THY1, FN1, ESAM, VEGFA, CD46, THBS1, CRYGC, MIF
Column: CTM2-13-e1189-s015.xlsx-CHOL-Pathway_name
Caption: Supporting Information  Click here for additional data file

Genes (125): TGFB3, LAMA2, CDH5, TNFSF10, WNT2B, AGRN, APP, F11R, CSF1, CLDN11, LAMA3, BMP8B, KITLG, CCL2, THY1, C4A, COL6A1, CXCL1, FGF7, PDGFA, TNC, BMP2, ANGPT2, CADM1, PGF, COL6A3, NECTIN2, ICAM1, THBS1, GAS6, CXCL16, ADM, PTPRM, ESAM, ENTPD1, TNFSF13B, JAM2, EFNA5, CXCL8, AREG, COL6A2, RARRES2, COL4A1, CXCL12, CD226, LAMB2, JAM3, SEMA5A, MPZL1, OCLN, CDH1, LAMC1, ICAM2, POSTN, LAMB1, MDK, HLA-A, LAMB3, HBEGF, THBS3, VWF, PECAM1, CSPG4, EREG, CCL5, NGF, EFNB1, ICOSLG, PTPRC, CXCL2, WNT5A, BAG6, ANXA1, GRN, VEGFA, TGFB1, FGF23, SEMA4A, NEGR1, IL6, IL34, CD6, SEMA5B, HGF, CX3CL1, COL1A1, PROS1, CLEC2B, LAMA5, CD99, ANGPT1, CD46, IGF2, LAMA4, FN1, ANGPTL2, NAMPT, HLA-C, PVR, TNR, HLA-F, PTN, TNFSF14, CCL28, CCL22, JAG1, THBS2, COL4A2, HSPG2, COL1A2, GDF15, HLA-B, ANGPTL4, C3, CXCL3, HLA-E, IL1B, CD34, SEMA6A, IGF1, TNFSF12, AGT, SEMA4C, EFNA1, MIF
Column: CTM2-13-e1189-s015.xlsx-CRC-Ligand
Caption: Supporting Information  Click here for additional data file

Genes (116): EPHA1, NTRK1, PDGFRB, SDC4, KIT, NOTCH1, FZD6, MCAM, CD44, CX3CR1, KLRC1, IGF2R, FGFR1, SDC1, SDC3, JAG1, CD74, ACKR1, ALCAM, PTPRM, CDH11, SV2B, LTBR, DAG1, TEK, FZD4, LRP1, SELP, AXL, NOTCH4, TNFRSF17, CD8A, NCR3, KLRC2, INSR, FZD3, CD99L2, MET, PVR, MRC1, VCAM1, CD28, FGFR4, MAS1, EPHA2, CD47, CDH5, CDH1, TNFRSF12A, EPHA4, CLDN11, OCLN, PECAM1, IL1R2, KDR, PLXNA2, ICOS, F11R, TIGIT, ACKR2, JAM3, CCR1, TLR4, LILRB3, FZD5, CCR5, CD99, JAM2, EGFR, CD8B, C3AR1, CCR10, CALCRL, PLXNA3, TYRO3, CD36, EPHB4, NECTIN2, IGF1R, LILRB1, CSF1R, KLRG1, TNFRSF10A, KLRK1, TNFRSF13B, CTLA4, MPZL1, ITGAL, TNFRSF13C, EPHB1, TGFBR2, CXCR6, NOTCH2, SORT1, EPHB3, CCR4, NUCLEOLIN, SPN, PLXNB2, FPR1, PILRA, ADORA2A, CMKLR1, CADM1, NEGR1, SDC2, NOTCH3, CR2, PLXNB1, CD226, KLRB1, MERTK, FLT1, CXCR4, ESAM, ACKR3
Column: CTM2-13-e1189-s015.xlsx-CRC-Receptor
Caption: Supporting Information  Click here for additional data file

Genes (46): TNFSF12, IGF1, TNFSF13B, CSPG4, PROS1, CALCR, KIT, THBS1, ICOS, PTPRC, MPZ, CRYGC, PTPRM, THY1, HGF, IL1A, VEGFA, APP, OCLN, ESAM, SEMA3F, NAMPT, CD6, FN1, CD226, TNFSF10, VWF, EGF, IL6, MIF, CD46, SEMA3B, TNFSF14, PTN, CD99, CHDH, CDH1, ENTPD1, PVR, AGRN, CDH5, AGT, F11R, PECAM1, CD34, GRN
Column: CTM2-13-e1189-s015.xlsx-CRC-Pathway_name
Caption: Supporting Information  Click here for additional data file

Genes (77): HLA-B, OCLN, SEMA4A, HLA-G, ANGPTL1, HLA-C, JAM2, LAMA5, RARRES2, GRN, IGF2, HLA-A, CLDN11, IGF1, GAS6, RAET1E, LAMC1, IAPP, PSAP, HLA-E, CCL2, ESAM, COL6A2, CD46, FGF5, COL4A1, COL1A1, LAMA4, CCL5, COL6A3, THBS1, ADM, LAMA2, LAMB2, CXCL16, SEMA5A, COL1A2, C4A, ICAM1, MPZL1, CXCL12, ADIPOQ, CD99, MIF, THBS2, HSPG2, ANGPTL4, TNFSF14, HLA-F, FGF7, COL4A2, F11R, C3, NAMPT, CSPG4, ANGPT2, TNC, CXCL2, CD96, ANGPTL2, IL10, PGF, LAMB1, JAM3, PVR, FN1, TNFSF15, PECAM1, ANXA1, LAMC2, CSF1, APP, ENTPD1, JAG1, PROS1, COL6A1, TNXB
Column: CTM2-13-e1189-s015.xlsx-HNSC-Ligand
Caption: Supporting Information  Click here for additional data file

Genes (72): NOTCH4, SDC1, LILRB2, TMIGD3, DAG1, CD8A, FPR1, TIGIT, LTBR, GPR37L1, CCR1, CXCR4, TNFRSF25, NOTCH3, CALCRL, CD44, FGFR2, LILRB1, CLDN11, TLR4, PLXNB1, TNFRSF14, PLXNA1, AXL, OCLN, JAM2, PLXNB2, CMKLR1, C3AR1, ADIPOR1, LILRB3, CXCR2, PILRA, TEK, MPZL1, ESAM, NECTIN1, SORT1, JAG1, FGFR1, PECAM1, FLT1, ITGAL, CD8B, ADORA2B, MERTK, CXCR6, CD47, F11R, CMKLR2, IGF2R, PVR, CD74, NOTCH2, CD99L2, NOTCH1, INSR, IGF1R, GP6, KLRK1, ACKR1, SDC4, SPN, SDC3, CSF1R, ADIPOR2, CD36, CD99, FGFR3, SDC2, SV2B, CDH5
Column: CTM2-13-e1189-s015.xlsx-HNSC-Receptor
Caption: Supporting Information  Click here for additional data file

Genes (28): OCLN, IGF1, GRN, PVR, SEMA3F, CALCR, ENTPD1, CD96, SEMA3B, IL10, NAMPT, PECAM1, FN1, PSAP, F11R, VEGFA, TNFSF14, TNFSF15, MIF, MPZ, ESAM, PROS1, CD46, CD99, APP, CSPG4, CRYGC, THBS1
Column: CTM2-13-e1189-s015.xlsx-HNSC-Pathway_name
Caption: Supporting Information  Click here for additional data file

Genes (29): NAMPT, ADGRE5, CD99, ANGPT2, COL6A2, COL6A1, PTN, THY1, JAG1, COL4A1, APP, TNFSF12, LAMA4, MIF, PGF, AGT, COL1A1, ANGPT1, LAMB2, CD46, FN1, THBS1, MDK, COL1A2, COL6A3, COL4A2, ESAM, CXCL12, LAMC1
Column: CTM2-13-e1189-s015.xlsx-LIHC-Ligand
Caption: Supporting Information  Click here for additional data file

Genes (22): SDC2, CD99, ESAM, CD74, CXCR4, CD44, NUCLEOLIN, JAG1, CD36, NOTCH4, CD55, NOTCH1, PILRA, TEK, TNFRSF12A, SDC1, SDC4, CD47, AGTR1, INSR, FLT1, LRP1
Column: CTM2-13-e1189-s015.xlsx-LIHC-Receptor
Caption: Supporting Information  Click here for additional data file

Genes (14): NAMPT, MIF, ADGRE5, ESAM, APP, THY1, THBS1, FN1, CD99, VEGFA, AGT, TNFSF12, PTN, CD46
Column: CTM2-13-e1189-s015.xlsx-LIHC-Pathway_name
Caption: Supporting Information  Click here for additional data file

Genes (16): THBS4, APP, COL1A2, MIF, CD99, TNXB, COL4A2, LAMA4, COL1A1, COL6A2, FN1, COL6A3, CXCL12, THBS1, COL6A1, COL4A1
Column: CTM2-13-e1189-s015.xlsx-NET-Ligand
Caption: Supporting Information  Click here for additional data file

Genes (7): SV2A, CD99, CD74, SDC4, CXCR4, CD44, SV2C
Column: CTM2-13-e1189-s015.xlsx-NET-Receptor
Caption: Supporting Information  Click here for additional data file

Genes (5): CD99, FN1, MIF, APP, THBS1
Column: CTM2-13-e1189-s015.xlsx-NET-Pathway_name
Caption: Supporting Information  Click here for additional data file

Genes (31): COL6A1, COL4A2, COL1A1, VEGFA, THBS2, THY1, C3, COL4A1, SEMA3C, HSPG2, CD99, WNT5A, CD46, APP, FN1, MDK, VEGFB, THBS1, LAMC1, MIF, ICAM1, NAMPT, CXCL12, LAMA4, ANXA1, COL6A2, GAS6, LAMB2, LAMB1, COL6A3, COL1A2
Column: CTM2-13-e1189-s015.xlsx-OV-Ligand
Caption: Supporting Information  Click here for additional data file

Genes (19): DAG1, CD99, NUCLEOLIN, CD74, FLT1, MCAM, FPR1, C3AR1, AXL, PILRA, JAG1, CD44, MERTK, SDC4, PLXND1, KDR, CXCR4, CD47, INSR
Column: CTM2-13-e1189-s015.xlsx-OV-Receptor
Caption: Supporting Information  Click here for additional data file

Genes (54): SEMA3C, MDK, COL4A2, HLA-DQB1, HLA-DRA, GAS6, CCL2, HSPG2, VEGFA, ANGPTL2, MPZL1, CXCL12, CD46, COL1A1, APP, MIF, COL1A2, COL6A1, THBS1, VEGFB, LAMB1, PROS1, COMP, HLA-DPA1, C3, GRN, COL6A3, LAMB2, COL4A1, CD99, THBS2, PTN, LAMA2, POSTN, NAMPT, CLEC2B, COL6A2, HLA-DRB1, ADM, HLA-DPB1, ANXA1, FGF7, FN1, THY1, LAMA4, CCL5, IGF1, INS, JAG1, JAM3, PRSS1, ENTPD1, SPP1, LAMC1
Column: CTM2-13-e1189-s015.xlsx-PAAD-Ligand
Caption: Supporting Information  Click here for additional data file

Genes (42): JAM3, PILRA, NOTCH4, CALCRL, MPZL1, SDC1, KDR, KLRB1, JAG1, NOTCH2, NOTCH3, FGFR1, JAM2, C3AR1, SDC4, SDC2, SORT1, FPR1, F2R, LRP1, CD99, AXL, CD47, DAG1, CD44, ACKR1, PLXND1, CXCR4, F2RL3, CD36, INSR, F11R, CCR1, F2RL1, NUCLEOLIN, IGF1R, FGFR2, FLT1, CD74, CD4, ADORA1, NOTCH1
Column: CTM2-13-e1189-s015.xlsx-PAAD-Receptor
Caption: Supporting Information  Click here for additional data file

Genes (19): ENTPD1, CRYGC, MPZ, NAMPT, IGF1, GRN, PROS1, F11R, SPP1, THBS1, THY1, PTN, VEGFA, MIF, FN1, CD99, APP, CD46, CALCR
Column: CTM2-13-e1189-s015.xlsx-PAAD-Pathway_name
Caption: Supporting Information  Click here for additional data file

Genes (19): APP, COL4A2, COL6A1, COL6A3, COL1A2, LAMA4, CD99, HLA-A, HLA-B, MDK, CCL11, CCL2, HLA-C, COL1A1, HLA-E, PTN, COL6A2, ADM, MIF
Column: CTM2-13-e1189-s015.xlsx-STAD-Ligand
Caption: Supporting Information  Click here for additional data file

Genes (10): NUCLEOLIN, CALCRL, SDC4, CD8B, SDC1, CD74, CD44, CD99, CD8A, ACKR1
Column: CTM2-13-e1189-s015.xlsx-STAD-Receptor
Caption: Supporting Information  Click here for additional data file

Genes (6): PTN, CRYGC, CALCR, APP, MIF, CD99
Column: CTM2-13-e1189-s015.xlsx-STAD-Pathway_name
Caption: Supporting Information  Click here for additional data file

Genes (13): HLA-C, COL1A2, HLA-E, HLA-A, HLA-B, MIF, FN1, APP, MDK, LAMC1, COL6A1, SPP1, GDF15
Column: CTM2-13-e1189-s015.xlsx-SKCM-Ligand
Caption: Supporting Information  Click here for additional data file

Genes (8): SDC1, KLRK1, CD44, TGFBR2, CD74, LRP1, CD8B, NUCLEOLIN
Column: CTM2-13-e1189-s015.xlsx-SKCM-Receptor
Caption: Supporting Information  Click here for additional data file

Genes (50): ICAM1, MPZL1, PVR, COL1A2, CD70, HLA-F, NAMPT, NCAM1, HLA-G, CXCL16, BAG6, LAMB2, LAMC1, HLA-C, CD99, HLA-E, CDH1, LAMA4, TGFB1, COL6A2, THY1, SPP1, PROS1, LAMB3, HLA-B, C3, C4A, GDF15, TNFSF13, THBS2, GRN, HLA-DQB1, COL6A1, CSF1, CADM1, APP, TNFSF9, ANGPTL4, CCL2, NECTIN2, F11R, ANXA1, MIF, GAS6, ALCAM, LAMA3, HLA-A, LAMA5, CLEC2B, THBS1
Column: CTM2-13-e1189-s015.xlsx-KIRC-Ligand
Caption: Supporting Information  Click here for additional data file

Genes (36): PILRA, CD27, ITGAL, MERTK, CD74, LILRB1, KLRC2, TGFBR2, CD4, CADM1, CD44, TNFRSF9, LILRB2, MPZL1, F11R, TIGIT, KLRB1, FPR1, NCAM1, CD8A, SORT1, TNFRSF13B, CD47, KLRC1, CD8B, CCR2, AXL, CSF1R, KLRK1, CD99, SPN, CXCR6, CD6, KLRG1, C3AR1, NCR3
Column: CTM2-13-e1189-s015.xlsx-KIRC-Receptor
Caption: Supporting Information  Click here for additional data file

Genes (44): GRN, TNXB, ICAM1, CXCL12, LAMB2, LAMC1, HLA-DRA, FN1, ADM, LAMA2, CXCL3, THBS1, COL1A2, APP, HLA-DPA1, COL6A1, HLA-DPB1, MIF, HLA-A, HLA-E, SEMA4A, MDK, MPZL1, THY1, ANGPTL1, GAS6, COL6A3, ANGPTL2, PROS1, COL1A1, CD99, TNFSF13B, TNFSF12, C3, CCL2, CXCL2, HLA-C, HLA-DRB1, CLEC2B, ANXA1, COL6A2, THBS2, LAMA4, HLA-B
Column: CTM2-13-e1189-s015.xlsx-NSCLC-Ligand
Caption: Supporting Information  Click here for additional data file

Genes (28): CD99, SDC1, PILRA, LILRB3, MPZL1, CD4, SPN, FPR1, TNFRSF13B, TNFRSF12A, AXL, CD47, SORT1, KLRB1, TNFRSF17, CXCR4, LRP1, CALCRL, CD74, ACKR1, CD8A, PLXNB2, CD36, SDC4, CD44, C3AR1, TNFRSF13C, NUCLEOLIN
Column: CTM2-13-e1189-s015.xlsx-NSCLC-Receptor
Caption: Supporting Information  Click here for additional data file

Genes (14): PROS1, GRN, CRYGC, THBS1, TNFSF13B, MIF, CD99, FN1, SEMA3F, MPZ, THY1, TNFSF12, APP, CALCR
Column: CTM2-13-e1189-s015.xlsx-NSCLC-Pathway_name
Caption: Supporting Information  Click here for additional data file

Genes (53): CD99, HLA-E, COL4A2, MPZL1, KITLG, CLEC2B, WNT5A, LAMB1, JAG1, LAMA4, HSPG2, COL1A1, APP, CXCL2, COL1A2, CCL2, LAMB2, TNC, MDK, CD46, PGF, HLA-B, COL6A1, ADM, MIF, CXCL1, COL4A1, THBS2, CXCL12, FN1, HLA-A, THY1, LAMA2, LAMC1, ANGPTL2, C3, ICAM1, ANGPTL4, HLA-C, COL6A2, PTN, ANXA1, CXCL3, FGF7, JAM3, CXCL5, COL6A3, HLA-F, HLA-DPB1, THBS1, CXCL8, GRN, NAMPT
Column: CTM2-13-e1189-s015.xlsx-BCC-Ligand
Caption: Supporting Information  Click here for additional data file

Genes (47): F11R, DAG1, FLT1, PILRA, CALCRL, SDC2, SDC4, NOTCH2, FZD4, LILRB1, FGFR1, NOTCH3, LILRB3, CD74, FZD6, SPN, ITGAL, SORT1, KIT, KLRC1, CD99, FPR1, CD8A, SDC3, LRP1, CD47, ACKR3, SDC1, CD4, FZD3, NUCLEOLIN, KLRB1, JAM2, MPZL1, CD8B, JAM3, PTPRZ1, INSR, FZD7, NOTCH1, JAG1, ACKR1, CDH5, MCAM, NOTCH4, CD44, CXCR4
Column: CTM2-13-e1189-s015.xlsx-BCC-Receptor
Caption: Supporting Information  Click here for additional data file

Paper: PMC9920016 (part 2 of 2)
